Paper: PMC3402522
Source: Rummagene, which extracts columns of genes from supplementary tables. Genes are given as human symbols even where the study used another organism, and not in the table's order.

Column: pone.0041219.s003.doc-0-Associated_Genes; pone.0041219.s002.doc-0-Associated_Genes
Caption: by MassARRAY AssayDesign 3.0 software (Sequenom, San Diego, CA, USA). For primer sequences, see **Table S2**  Oligonucleotides used for genotyping analysis. (DOC)  Click here for additional data file
Genes (28): AKT3, BMP5, BMPR1A, CAMK1D, CASP3, EGFR, ERBB4, ERG, ESR1, ESR2, FGF12, FOXB1, HDAC9, IFNLR1, IL2RA, INSR, IRS2, MAP2K6, NCOR2, NOTCH2, RARB, RUNX1, RXRA, SKI, TGFB2, TGFBI, TNFRSF11B, XRCC4
